Paper: PMC5849511
Source: Rummagene, which extracts columns of genes from supplementary tables. Genes are given as human symbols even where the study used another organism, and not in the table's order.

Column: v1.xml-Table_4-Variable
Genes (7): CD163, CD68, CD8A, CD274, FOXP3, CD70, CTLA4
